Source: Rummagene, which extracts columns of genes from supplementary tables. Genes are given as human symbols even where the study used another organism, and not in the table's order.

Genes (10): ATP5PF, F10, F11, F12, F2, F3, F5, F7, F8, F9
Column: pharmaceutics-17-01483.nxml-Table_3-Formulation_Code

Paper: PMC12655805
